Source: Rummagene, which extracts columns of genes from supplementary tables. Genes are given as human symbols even where the study used another organism, and not in the table's order.

Genes (28): FABP1, TCF21, BMP4, APLNR, SHH, SST, GLI2, FOXF1, HPN, NTN1, CD36, IHH, HOXB5, PCSK5, NPR2, GHRL, FOXF2, NPC1L1, GATA4, SOX9, EDN1, SI, FGF10, HNF1B, OSR1, TEAD2, SIX2, GLI3
Column: fcell-13-1564789.nxml-TABLE_1-Genes

Paper: PMC12162658
